Paper: PMC12769767
Source: Rummagene, which extracts columns of genes from supplementary tables. Genes are given as human symbols even where the study used another organism, and not in the table's order.

Column: 41522_2025_868_MOESM8_ESM.xlsx-Data_S7-Unnamed_2
Genes (6): CST3, CST2, CST1, CST5, CST4, CST6
